Paper: PMC3743050
Gene lists read by software from the paper's tables and supplementary files (Rummagene). Names were converted to human gene symbols, whatever the organism studied; row order is not kept.

Column: main.nxml--Symbol
Caption: correlated with that of the seeds (common overexpressed angiogenesis extended signature; top 20 in **Table 1**)  Top 20 Genes of the Common Angiogenesis SignatureCDH5ELTD1CLEC14ALDB2ECSCRMYCT1RHOJVWFTIE1KDRESAMCD93PTPRBGPR116SPARCL1EMCNROBO4ENGTEKS1PR1
Genes (20): CD93 ADGRL4 ROBO4 KDR MYCT1 ESAM S1PR1 CLEC14A EMCN CDH5 RHOJ PTPRB ADGRF5 VWF ECSCR TIE1 TEK LDB2 SPARCL1 ENG

Column: mmc4.xls-Table_S3-Unnamed_8
Caption: proteins and transcription factors. Underexpressed genes were heterogeneous between cancers (common underexpressed angiogenesis signature; **Table S3**)  Table S3. Common Underexpressed Angiogenesis Signature in Head and Neck Squamous Cell Carcinoma, Breast Cancer, and Clear Cell Renal Cell Carcinoma, Related to Table 1
Genes (16): ORC6 E2F1 DHX34 UBE2T MYBL2 RAB5IF HELLS AURKA SLC19A1 RAD51AP1 HMGA1 ECT2 CHAF1A CCNF ZNF552 MCM8

Column: mmc2.xlsx-S1_1_Overexpressed_BC-Unnamed_2
Caption: Experimental Procedures and Figures S1A–S1C were used to derive cancer-type-specific angiogenesis metasignatures (Figure 1; **Table S1**)  Table S1. Overexpressed Breast Cancer Angiogenesis Signature, Related to Figure 1Genes are ranked based on the correlation of their expression with that of the seeds across 5 breast cancer
Genes (528): EPB41L2 RASIP1 TNFSF12 RFTN1 TMEM204 PHLDB1 ZNF362 DLC1 FLRT2 ITGAV CD93 CILP CAT GSN FRZB AXL IL33 INPP1 CXCL2 MMP2 LPAR6 CD248 AMOTL1 TGFB1 RNF111 CPXM2 PDLIM2 ROR1 PTPN21 CNN1 LRP1 NOX4 MFAP4 ADAMTS1 OAF ETS2 SNRK ENTPD1 KLF2 SVEP1 SGK1 SERPING1 GAS7 ITGA11 LMO2 TGFB1I1 DAB2 FAM20C SHANK3 CREBL2 ZFP36L2 TSHZ2 APLNR TGFBR2 EFEMP2 COL18A1 ITGA9 TBX2 ESAM PTPRB KCTD12 LRRC32 HSPG2 ADIPOQ HBB PLXDC2 PPP1R1A CDKN1C ACTA2 LBH NID2 ITGA5 COL4A2 VIM AEBP1 JAK1 MEOX1 PLXDC1 SFRP2 PLCL2 THSD7A COL16A1 PTGIS GMFG ICAM2 HEYL EHD2 DPT NEXN CABIN1 ZNF469 GNG11 ANGPTL2 CLEC14A CSGALNACT1 CXCL12 ADGRL4 PEAR1 HEG1 PDGFD NRP2 ISCU TFPI CYB5R3 RAMP2 OLFML2A PTGER4 MECOM GIMAP6 GPX3 AKR1C1 SYNE3 SHE RBMS3 PPM1F DCHS1 PROS1 FGG NAP1L3 CCND2 JCAD CRYAB PDGFRB RGS5 CCM2L PECAM1 MFGE8 GGT5 ARAP3 FAM171A1 SGIP1 SPON1 ECSCR LIPE ELMO1 FBLN2 CALD1 ANKH TACC1 OLFML1 CAVIN1 C3 ROBO4 RBP4 S1PR1 EGFL7 PLPP4 TPM2 FIBIN PLPP1 NOTCH4 ACKR1 PRKD1 MXRA8 IGFBP6 SPARCL1 MDFIC PRCP BCL6B F13A1 FZD4 DOK5 MYH11 KLHL29 TTC28 ARHGAP31 NOTCH1 DACT1 AKT3 SPTBN1 DPYSL2 RGS3 TIE1 FLT1 ADAMTS9 SFRP4 WDR81 SPON2 CX3CR1 MATN2 CLDN5 PRELP CARD6 VWF SH2B3 TXNIP AKR1C2 FAM43A RCBTB2 MAP1B RCAN2 JAM3 VEGFC SERPINF1 ID4 EMCN ACVRL1 FHL1 SKAP2 SPRY1 NNMT ENG CAVIN2 ARHGAP6 ITIH5 FOXC1 SYNPO LMOD1 PLEKHG1 TSPAN7 SUN2 LAMC1 FBLN1 SCN4B NR3C1 CD36 CYGB MEIS2 SMAD9 RASL12 EDNRB FBLN5 SYNPO2 CIDEC C1R SELE SLCO2A1 TM4SF18 PCSK5 FMO2 ELK3 INAFM1 LHFPL6 PLTP PCDH17 CBX7 GIGYF1 SEMA5A CNRIP1 CLU ZCCHC24 WBP1L CRISPLD2 QKI LTBP3 DLL1 CFD SLC16A7 C1S ACVR1 MRC2 ANK2 TMEM47 RFLNB F2R PODN TNS2 PDZRN3 APOLD1 COL6A1 KLF4 FYN CLIC2 MYCT1 SYNE1 NOTCH3 PCDH18 DIXDC1 ECM2 AKR1C3 CLIC5 MALL GJA4 P2RY14 SPRY2 GIMAP8 AKNA COL12A1 TSPAN18 ZFP36 FAM107A LRRC17 HTRA1 TNFRSF1B ABI3BP A2M CCN2 PRICKLE1 EGFR SEMA3G ADH1B GUCY1B1 LAMA2 DDR2 LEPR WWTR1 ZNF423 ACACB CFI CD34 NALCN CCDC3 KDR CACHD1 SH3RF3 ZBTB20 RHOJ ANTXR1 DENND2B EGR2 GEM PLVAP NID1 HYCC1 MRGPRF HTRA3 ALDH1A1 GJB2 PPP1R12B F2RL2 TAGLN GNG2 UNC5B DEPP1 GLIS2 ALDH1L2 LTBP2 G0S2 TMEM119 MUSTN1 SOX7 FAM13C ETS1 ZFPM2 CFH GARRE1 GJC1 FAM13A NES COL6A3 PRKCA DAAM2 MMRN2 PRRX1 PMP22 ADGRL2 SEMA6D HIC1 PGM5 COL6A2 VSTM4 LAMA4 TBC1D2B ADCY4 WASF2 STARD8 SRPX MOB3A P4HA3 LDB2 CD200 JAG1 PLAC9 PEAK1 COL14A1 NDN THBD MYLK TCF4 RUNX1T1 ZEB1 CCDC8 PLSCR4 FOXN3 RARRES2 PALM2AKAP2 MEOX2 EFEMP1 SERPINE2 ENPP2 MSRB3 EMP1 FOXO1 MAF ADGRA2 FGD5 NFIX VAMP5 MFNG SH3PXD2B RECK SPARC FOSB COL15A1 CD302 CDH5 TGFB3 GIMAP4 CCDC80 FOS ZFHX4 SCUBE2 RGL1 SELP EDIL3 RERGL MCAM ASPN BOC BNC2 IGFBP7 ABCA8 LOXL1 PDE1A FSTL1 GLT8D2 FABP4 EPAS1 TLE4 THBS4 PLPP3 ITGBL1 KIRREL1 CAV2 CCN1 CPVL ITM2C TMEM273 LIMS2 FOLR2 CRTAP CAVIN3 CALCRL SLIT3 PCDH7 LAMB1 LIX1L EBF1 SOBP ID3 ADAMTS12 PODXL FNDC1 ADAMTS5 CLIP3 SORBS1 TRAM2 LPAR1 RBMS1 ADRA2A PLXNC1 OLFML2B VSIR HSD17B11 ANXA1 AKAP12 PRND MN1 SKI ARHGEF15 GRK5 MYCBP2 ID1 IGF1 HSPA12B JAM2 RGCC AOC3 SWAP70 TGFBR3 ITM2A PTPRM JUNB MEF2C ERG EGR1 DCN PCDH12 COL4A1 ITGA7 MXRA5 PDGFRA CCL19 FILIP1L CAV1 C7 PCOLCE KANK2 FCER1A PDGFA CTSK CALHM2 PDGFRL IL32 SLIT2 FMOD PALMD GYPC CHRDL1 FEZ1 CELF2 TSHZ3 TEK COX7A1 GPR4 TNS1 ECRG4 PKD2 SLC22A5 SH2D3C INMT ST6GAL2 PLIN1 ADGRF5 ANKRD35 CLEC2B MSN FERMT2 CRYBG3 CES1 SERINC1 NRP1 ELN CYYR1 HMCN1 TCF7L1 PARVA CLEC3B

Column: mmc2.xlsx-S1_1_Overexpressed_BC-Unnamed_5
Genes (517): KLF4 PLXNC1 CLU TGFBR2 EFEMP2 PDGFA LAMB1 PLTP ENPP2 TAGLN PDGFRB UNC5B MCAM ACVR1 ADAMTS12 SCUBE2 NRP2 COL12A1 SELE ACACB AKR1C3 PPM1F RFTN1 SKI ACTA2 CALD1 LIMS2 FLT1 PRCP CNN1 NFIX CRYBG3 PGM5 AXL NNMT DAAM2 DPT ADCY4 CAV1 RFLNB ALDH1A1 ESAM GIGYF1 CAV2 ELK3 SEMA3G CFH CAVIN2 TLE4 CARD6 ICAM2 RCAN2 RGS3 IGFBP6 SLC22A5 RBMS3 COL4A2 GJB2 LRRC32 MMRN2 HIC1 TPM2 CAVIN3 LPAR1 PCDH17 CSGALNACT1 EHD2 FIBIN PPP1R1A PDZRN3 GUCY1B1 LRP1 LPAR6 LDB2 TMEM119 HSPG2 ADGRL4 GMFG MOB3A ELN SNRK RERGL ABCA8 FAM13A SPRY2 ANTXR1 ITGBL1 COL6A2 CALHM2 NEXN WASF2 ZFP36L2 CNRIP1 ADGRA2 LAMA2 SGIP1 PCSK5 AKAP12 MFAP4 MSRB3 CCDC8 EGR2 SERPING1 FOSB AOC3 EDNRB GPR4 FAM13C OAF SEPTIN4 FOXC1 LTBP2 SEMA5A RASIP1 TEK MYH11 ANKRD35 JAG1 ITM2A MSN ID4 DOK5 PCDH18 SWAP70 TIE1 PRICKLE1 THBS4 TMEM273 PLCL2 ALDH1L2 JAK1 C11orf96 KDR EBF1 ZNF469 TNS2 MALL F13A1 MEIS2 MYLK TNFRSF1B CREBL2 DPYSL2 SPRY1 HSPA12B PDGFRL BNC2 CCDC80 SGK1 ANXA1 CDKN1C SFRP2 DCN LIPE SOX7 ACKR1 PCOLCE MYCT1 VEGFC EDIL3 CIDEC OLFML1 AKR1C1 CCM2L TCF7L1 JUNB CRYAB FAM43A GJA4 CD36 FILIP1L VAMP5 EMP1 WDR81 FLRT2 ZCCHC24 SVEP1 G0S2 GNG11 EPAS1 FAM107A CFD COL6A3 ADRA2A ST6GAL2 PLPP1 PRRX1 TGFBR3 COX7A1 CABIN1 SUN2 FOXN3 PODXL ARAP3 CXCL2 ADIPOQ RNF111 TSHZ2 SH3RF3 SLIT3 CX3CR1 SRPX PEAR1 CCDC3 RHOJ LRRC17 RUNX1T1 FGD5 RASL12 ZFHX4 GGT5 ZBTB20 ITGA9 SKAP2 NOTCH3 PLEKHG1 RGL1 FGG RECK WBP1L SH3PXD2B SMAD9 SERPINF1 HYCC1 PTPRB FMO2 PTGIS CLIC2 FOLR2 ROBO4 VSIR FCER1A TSHZ3 LEPR TM4SF18 ANKH PKD2 HMCN1 NOX4 ENTPD1 CD248 SERINC1 DAB2 MYCBP2 GARRE1 ITM2C CLDN5 GLT8D2 SH2B3 PDGFD ACVRL1 CBX7 FBLN2 GLIS2 GYPC SFRP4 THSD7A ROR1 CRTAP PLXDC2 ITGAV PTGER4 CXCL12 MXRA5 CYYR1 EPB41L2 SLCO2A1 SELP PLAC9 AKT3 IL32 PRKD1 IL33 C7 GNG2 FBLN1 FYN PTPN21 RGCC NES SLC16A7 SERPINE2 CCL19 CLIC5 PLXDC1 AKR1C2 MEOX2 SORBS1 RGS5 TGFB1I1 CD93 CDH5 FMOD TMEM204 EMCN F2R PDLIM2 PLPP3 COL15A1 TBC1D2B CES1 ZNF423 CCND2 TTC28 DACT1 EGFL7 GIMAP8 SPON2 NR3C1 GJC1 TGFB3 ASPN RBMS1 BOC PALMD DDR2 PCDH12 ITGA5 KIRREL1 FOS MFGE8 FNDC1 ANK2 CCN1 PDGFRA ETS1 P4HA3 ID3 TGFB1 FSTL1 ETS2 CD34 SLIT2 FBLN5 IGF1 PARVA CD200 RCBTB2 LMO2 GPX3 ZFP36 FHL1 ADAMTS1 CYGB COL4A1 DEPP1 OLFML2B DLL1 ERG SOBP MEOX1 MRC2 SPARC HEG1 PALM2AKAP2 NAP1L3 MAP1B GRK5 GSN HTRA3 ADGRF5 QKI ISCU WWTR1 GIMAP6 APOLD1 ZFPM2 SYNPO2 ZNF362 TACC1 TFPI CAVIN1 ZEB1 CLEC3B HTRA1 LTBP3 FZD4 PTPRM DLC1 MRGPRF PRKCA VSTM4 C1S DENND2B PLIN1 ARHGAP6 MFNG C1R SH2D3C CELF2 CFI BCL6B SEMA6D SPTBN1 RARRES2 C3 PLVAP LAMC1 SHE P2RY14 PPP1R12B EGFR GIMAP4 CPXM2 APLNR COL14A1 PCDH7 ARHGAP31 CHRDL1 ARHGEF15 HSD17B11 ADH1B EFEMP1 PHLDB1 S1PR1 TRAM2 LOXL1 NDN RBP4 RAMP2 NID1 AEBP1 MATN2 NOTCH1 ID1 COL6A1 CACHD1 JAM2 IGFBP7 PRND VIM GEM SPARCL1 ECRG4 KCTD12 COL18A1 ADGRL2 FAM171A1 SYNE1 NALCN LMOD1 FEZ1 KLHL29 CTSK MAF HEYL CLEC14A MN1 TBX2 FOXO1 CALCRL ABI3BP KANK2 ELMO1 ITGA11 MDFIC JCAD OLFML2A MMP2 LBH A2M SEPTIN11 KLF2 LAMA4 NRP1 AMOTL1 CLEC2B CLIP3 F2RL2 ADAMTS9 MEF2C ITGA7 TNS1 CILP JAM3 PODN AKNA SCN4B PROS1 ITIH5 CAT DCHS1 PMP22 PLSCR4 EGR1 CPVL TSPAN18 ANGPTL2 PDE1A GAS7 STARD8 PLPP4 FERMT2 FABP4 TMEM47 ECM2 CCN2 CRISPLD2 TSPAN7 INPP1 ARHGEF40 LHFPL6 THBD DIXDC1 TCF4 FAM20C VWF SYNPO COL16A1 FRZB PEAK1 MXRA8 NID2 ENG CYB5R3 PRELP ADAMTS5

Column: mmc2.xlsx-S1_2_Underexpressed_BC-Unnamed_2
Genes (72): WDR12 OIP5 RECQL4 STIL SLC19A1 DSCC1 SPDL1 EZH2 NUSAP1 TOMM40 POLD2 POP7 CIP2A H4C3 MYBL2 MTFR2 TRUB1 GEMIN6 PAIP1 CDCA4 POLA2 CDCA5 CENPQ RACGAP1 USP38 HSDL1 SNRPB GRPEL2 RAD51AP1 NCAPG2 CDC20 ERCC6L GINS2 CEP55 UBE2S CCNE2 CCNB2 DSN1 SLF1 TACC3 ZWINT H2AX TPX2 CSE1L GINS1 PTTG1 PCNA SUV39H1 MELK TIMELESS POC1A CDK16 TIMM17B E2F1 CKS2 ACTL6A ECT2 CDK1 UBE2C NCAPG MAD2L1 CHAF1A BUB1B PHAX PRC1 SNRPF RFC2 UNG SNRPG TOP2A KIFC1 TRIP13

Column: mmc2.xlsx-S1_2_Underexpressed_BC-Unnamed_5
Genes (71): SNRPB STIL CIP2A CSE1L SNRPG TIMM17B WDR12 PCNA GEMIN6 DSCC1 SUV39H1 TPX2 RFC2 CDK1 CHAF1A PTTG1 CEP55 POP7 BUB1B CDC20 PAM16 POC1A MTFR2 MELK OIP5 ECT2 RAD51AP1 ERCC6L SPDL1 SNRPF GINS1 SLF1 CDCA4 ZWINT UNG PRC1 TRIP13 TOMM40 POLA2 CDCA5 TOP2A CCNE2 MAD2L1 ACTL6A GINS2 MYBL2 UBE2S CKS2 PAIP1 EZH2 NCAPG TRUB1 H2AX TIMELESS RACGAP1 UBE2C CENPQ NUSAP1 DSN1 CDK16 TACC3 GRPEL2 E2F1 USP38 POLD2 SLC19A1 PHAX HSDL1 NCAPG2 RECQL4 CCNB2

Column: mmc2.xlsx-S1_3_Overexpressed_HN-Unnamed_2
Genes (143): RHOJ CNRIP1 BEND2 SYNE3 TIE1 RUNX1T1 EMCN KCNN3 LAMA4 F13A1 ESAM NCF4 RAMP3 THEMIS2 MPEG1 CHRDL1 PLXND1 FBN1 KCNJ8 ADGRF5 GLRX EBF1 GIMAP4 MYCT1 ECSCR PLVAP CCR2 OLFML1 BTK CD93 SFRP2 ITGB5 CD302 NNMT LDB2 MAN1A1 MMRN1 CD163 LYVE1 ITGAV FRZB GIMAP8 CXCL12 CPNE5 PGM5 CALCRL KDR KLHL6 LRRC32 S1PR1 CLEC14A VWF TENT5C PTPRB ENPP2 TEK CELF2 PECAM1 ADGRL4 PREX1 SYNE1 GIMAP5 NOSTRIN EGFL7 FCGR2B COL14A1 DLC1 RGS5 ZNF423 ADRA2A FZD4 PROM1 FCRL5 GYPC FBXO24 ACVRL1 GRIK3 DLL4 MRGPRF PDGFD STAB1 ANK2 ZCCHC24 SNED1 FGD5 GASK1B DDR2 ADA2 ADGRA2 SLAMF7 CCDC69 P2RY13 EDNRB ROBO4 GMFG AOC3 IGF1 CDH5 ZNF442 A2M RCSD1 COL15A1 FAM13C GIMAP6 APLNR ABCA8 SPARCL1 ZDHHC19 ITM2A GIMAP7 CCL13 EDIL3 ADAMTS9 GIMAP1 JCAD GNG11 FAM107A TM4SF18 SELP ITGA9 CLEC3B P2RY8 AOX1 RGS18 ENG ARHGAP15 PDK4 FLI1 MEF2C ENTPD1 MS4A4A RASSF2 SELE JAM2 RASGRP3 TMEM273 PCDH18 ZNF521 ADCY4 ACKR1 FSTL1 SLA PTGDS

Column: mmc2.xlsx-S1_3_Overexpressed_HN-Unnamed_5
Genes (140): KDR FLI1 TMEM273 ITGAV RHOJ ZCCHC24 COL14A1 ENG LDB2 AOX1 A2M DLL4 ADGRF5 NNMT SPARCL1 CCDC69 GIMAP4 ITGB5 CCL13 CLEC14A EDNRB S1PR1 EDIL3 MZB1 ENPP2 ACKR1 THEMIS2 ANK2 LRRC32 GLRX PTPRB JAM2 RASSF2 CALCRL PCDH18 LYVE1 ADRA2A SELE PDK4 MAN1A1 TM4SF18 PROM1 COL15A1 CPNE5 MS4A4A SELP BTK ACVRL1 GIMAP6 EMCN ADGRL4 GMFG EBF1 CELF2 APLNR RCSD1 NCF4 BEND2 GYPC DLC1 AOC3 VWF ZDHHC19 FBXO24 SLAMF7 IGF1 MEF2C KCNN3 CDH5 P2RY8 OLFML1 ENTPD1 SFRP2 ZNF423 PGM5 GRIK3 CNRIP1 ESAM RASGRP3 SYNE1 ZNF442 FGD5 MMRN1 GIMAP7 RGS5 CLEC3B STAB1 CD93 MYCT1 RAMP3 SLA GASK1B GIMAP8 CHRDL1 PDGFD ARHGAP15 FAM107A CCR2 FBN1 FZD4 RUNX1T1 PLVAP SNED1 TEK ROBO4 PTGDS LAMA4 FCGR2B GIMAP5 FAM13C TENT5C ITGA9 MRGPRF NOSTRIN KCNJ8 TIE1 KLHL6 PLXND1 ADAMTS9 GIMAP1 FSTL1 F13A1 ABCA8 RGS18 CXCL12 MPEG1 FCRL5 DDR2 GNG11 ZNF521 ADGRA2 P2RY13 PREX1 ADCY4 ITM2A CD163 ADA2 FRZB JCAD EGFL7

Column: mmc2.xlsx-S1_4_Underexpressed_HN-Unnamed_2; mmc2.xlsx-S1_4_Underexpressed_HN-Unnamed_5
Genes (8): CFAP157 HTR6 TRMT44 AGGF1 SEC14L2 CFAP70 GABRG1 DRC2

Column: mmc2.xlsx-S1_5_Overexpressed_CCRCC-Unnamed_2
Genes (530): COL4A2 HYAL2 CRIP2 ADCY4 LURAP1L LAYN KCNE4 NFASC SEMA4C SOX18 AIP NOTCH1 CDK18 GIMAP8 CLEC3B GSN NOTCH4 ABCG2 PARD6G LPL ELK3 ADGRL2 PDGFRB KCNE3 MYCT1 SH3BP5 SERPINI1 EFNB2 TBX2 JUNB PDGFD STIM2 LXN GALC PDE2A TSPAN14 ZBTB46 PKIG JCAD JAM2 CLEC14A PEAR1 DMAC2 ST8SIA4 FILIP1 PIK3R3 FAM107A ARHGEF15 ST6GALNAC3 GRPEL2 SLC6A1 AFAP1L1 FAM162B CAVIN1 PLEKHG1 PPP1R16B UNC5B FERMT2 EBF1 ITGB1 PDE7B GUCY1B1 SNRK RAMP3 HES4 EPHA3 SRSF8 TMEM150C SHROOM4 HEYL C1orf54 FBXL16 DEPP1 EID1 LAMA4 LDB2 HOXD3 ABRAXAS1 SOX7 FRMD3 TSPAN7 POLR3GL FAM167B ANGPTL4 INSR GNA14 PDGFB VWA1 SOX13 HOXD8 DARS1 SERINC1 GALNT15 CPNE5 TM4SF18 ECRG4 GPR4 STARD13 OAZ2 LGALSL ARHGAP23 HHEX TAL1 NOTCH3 NGFR GJA4 ITPKB NID2 ENG PGAP1 HPCAL1 PCDH18 LYVE1 RASIP1 SNED1 IVNS1ABP TJP1 SHE RNASE4 SH2B3 SKI ZEB1 NRIP2 ESAM CCND1 SH3BGRL2 GNG2 VEGFA LRRC8A CNST BCL6B EML1 EHD4 LRRC17 BMPR2 FGD5 IFITM2 SPRY1 OLFML2A ZNF280D SARAF KANK3 ADSS1 GGT5 TIMP3 EMP1 CYSLTR1 JAM3 TMEM204 ID3 SPRY2 LZTS1 GIMAP1 CD36 ETS2 MCF2L ETS1 PARM1 CSPG4 SH3BP4 ANGPT2 ICAM2 SLC22A23 NPDC1 MEIS1 DAAM2 FRY FRMD8 DLL1 SERTAD1 EXOC3 DUSP6 CDKN2B PALMD PCDH12 PLAT MTUS1 NOP53 KLHL23 CDH5 ANGPTL2 DUSP7 PRKG1 HDAC5 GIMAP4 RASL12 SEMA3G SLC6A3 CALM1 CYGB GRB10 CBX7 ESM1 PMEPA1 BHMT ITGA7 NID1 EDNRB CHSY3 LMO2 RFLNB PRXL2A TP53I11 TCF7L1 PLPP3 RHOB GNAI2 FAM43A CA4 MPRIP HOXD9 HMCN1 LIX1L KDR S1PR1 KANK2 IRAG1 RAPGEF5 BGN TMEM88 SEMA3F MARCKSL1 FOS TMTC1 MFGE8 HEPH KCNJ8 PNRC1 F2R TNFAIP1 POLR1H STON1 CDK17 ITGA9 JAG1 FLT4 FMNL3 FAM241A COL5A3 ELMO1 SCN4B ADGRL4 RCBTB2 MCAM PLAC9 TIPE1 DNAJC18 DKK3 PEAK1 MEF2D PLPP1 CNRIP1 USHBP1 CDH13 KIF5C MAML3 P2RY8 GNG11 CCM2L MFAP3 PTPRE COL23A1 GRK5 COL15A1 ITPRIP BTNL9 RNF38 TRIB2 COL18A1 ARL15 PECAM1 RPL22 GASK1B TRAF3IP2 SEH1L FOXF1 RAMP2 DLC1 HOXD4 DNASE1L3 VPS4B HES1 RBMS2 FKBP7 ECSCR PAMR1 HEY1 LRRC32 RGCC COX4I2 RCOR1 OR51E1 HACE1 UTRN FOXC2 IGBP1 SLC12A2 RILPL2 TOX2 STOM TBXA2R LRRC8C TSLIG3C METTL4 ARID4A TMCC3 KCNC4 TMOD2 PRMT2IP PLXDC1 CLEC18A NRARP MYH9 CD34 FAM219A HECW2 LIMS2 FLT1 ADGRA2 NAP1L5 SPRED2 EGFL7 EMP2 FXYD6 GARRE1 AGTR1 PITPNC1 TCF4 GJA5 SEMA6B SHANK3 NGF S1PR5 FHOD1 PTPRB IGFBP3 IFITM3 ARHGEF17 KCNAB1 HEY2 TNS2 SCARF1 FYN PLSCR4 CRACDL PCDH17 RAPGEF1 KLF9 PKN3 CSGALNACT1 SH2D3C SMTN MAML2 SEC14L1 DENND11 INPP5A DYSF FRZB NOSTRIN MSX1 MMRN2 APLNR KCTD15 PRXL2C TNFRSF4 RARB KCNJ2 IPO11 SCARB1 PIK3C2B ACTA2 CHSY1 ANO1 SERPINB6 PDZD2 KIAA0040 VWF TGFBR2 GIMAP5 GIMAP6 SLC44A2 CAVIN2 GFOD1 NR5A2 SPARC CHST7 ERG GIMAP7 MEF2C GUCY1A1 P2RY14 STEAP4 IL3RA GPR146 PRKCH COL21A1 GJC1 PLCL1 GPR176 SIPA1L2 RASGRP3 ENPP2 CD248 DUSP1 TMEM255B FAM13C PREX1 SPARCL1 RASGRF2 HSPA12B PDE5A KIF26A RAPGEF4 GALNT18 DOCK6 ACVRL1 CYP4X1 RNASE1 ARAP3 STXBP1 CYYR1 TXNDC16 LAMB2 TNS1 JAG2 TGFB1I1 PDLIM2 NES RPS6KA2 RUNX1T1 CASKIN2 PABIR1 SWAP70 GATA2 C3orf70 ZNF532 NEURL1B NRP1 HIC1 SOX17 EMCN NEDD9 LHFPL6 DCHS1 ANKRD50 PHACTR2 RPL36 SOCS2 ARHGAP31 DIPK2B HIP1 HTRA1 SLCO2A1 TIE1 HLA-E PIEZO2 FCN3 CCDC85B CLDN5 HSPG2 RHOJ STC1 PER2 TEK CALD1 GJA1 ACKR3 ABHD17A CLEC1A MECOM PLVAP PLXND1 CPNE2 ZFP36 GPIHBP1 UACA DLL4 NRGN MSRB3 PELO CILK1 RGS5 ADARB1 PDCL CDC42EP3 WDR20 SELENOW C12orf57 PABPC4L STARD8 ITGA6 ARHGDIB KCNN3 EPAS1 PLN HIGD1B FLI1 PRSS23 CD93 ZNF423 PODXL HLX ROBO4 CALCRL YWHAH SPRY4 FHL5 PLCB1 DOCK9 ARHGEF7 TPPP3 MAP3K6 RBP7 INHBB PLXNA2 ADGRF5 TRIL FILIP1L COL4A1 A2M ZFTA PPM1D MYLIP HEG1 FEZ2 PPP1R14A CCDC85A FBLN2 APOLD1 JDP2

Column: mmc2.xlsx-S1_5_Overexpressed_CCRCC-Unnamed_5
Genes (511): GARRE1 GIMAP7 MCAM HIP1 SARAF CAVIN1 ZBTB46 CPNE2 FOXC2 GGT5 LXN DUSP7 CLEC14A PLPP3 TJP1 C3orf70 ITPRIP EMCN USHBP1 PARM1 PLPP1 CDH5 HSPG2 PLVAP UNC5B ARHGEF15 NOTCH3 CDKN2B ITGB1 LIMS2 RBP7 DNASE1L3 STC1 MEIS1 FYN PDGFRB ABHD17A ADGRL4 FLT1 BGN ARHGEF7 PEAR1 MFAP3 PMEPA1 ARAP3 DOCK9 GRB10 BMPR2 TP53I11 CHST7 DEPP1 KANK3 PDE7B NOSTRIN SEMA3F LMO2 FOXF1 CLDN5 PRMT2IP SMTN SPRY4 SKI ARHGAP31 TSPAN14 ADGRA2 FRMD3 TEK PLXND1 POLR3GL GPR146 NPDC1 NID2 TMOD2 KCNJ2 GIMAP6 CD248 PLXDC1 SOX17 DIPK2B ZNF532 PDGFB GNG2 FEZ2 MAML3 SEPTIN10 BCL6B GPR176 NES EMP2 RASGRP3 RASGRF2 GUCY1A1 PITPNC1 ADSS1 HES4 AFAP1L1 SPRY1 EBF1 INPP5A KCNJ8 MAML2 PEAK1 VPS4B EPHA3 CSGALNACT1 STEAP4 ESM1 KCTD15 CLEC3B SERINC1 ADCY4 SNRK RGS5 IFITM3 HEY1 PRKG1 SPRY2 RAMP3 ACVRL1 PTPRB MYCT1 SH3BP4 JAM3 CLEC1A TM4SF18 FRMD8 EFNB2 COX4I2 FERMT2 TXNDC16 HTRA1 AGTR1 GRPEL2 PLAT SERPINB6 ITGA6 OR51E1 NGF FGD5 EDNRB TSPAN7 ROBO4 CCDC85A SLC22A23 CALD1 RHOB IL3RA HYAL2 SHE HEPH RNASE1 RHOJ GIMAP4 HIC1 KCNN3 SEPTIN4 CRACDL EPAS1 PKN3 PODXL ITGA9 RFLNB KCNE4 ANGPTL4 GIMAP8 CD36 SOX13 HOXD4 LDB2 HEYL TGFBR2 C12orf57 CCDC85B PRSS23 FAM43A INHBB GASK1B GFOD1 GIMAP5 PDLIM2 CCM2L TIMP3 TPPP3 DLC1 DCHS1 TMTC1 RBMS2 PKIG DLL4 CPNE5 GALNT18 RPS6KA2 CDK17 JCAD ITPKB TMEM204 SHROOM4 LRRC17 CD93 EMP1 CLEC18A FAM13C HLX PDE2A SLC6A1 S1PR1 NRP1 FHL5 DNAJC18 TBXA2R HOXD9 TCF4 ARHGEF17 GNA14 ANKRD50 WDR20 ICAM2 TRIB2 NR5A2 RILPL2 PREX1 PAMR1 IGFBP3 CBX7 JUNB SPARC HACE1 GATA2 ZFP36 HECW2 COL15A1 ID3 FAM162B PDE5A SEMA3G HEG1 IRAG1 FAM219A GNG11 CASKIN2 GPR4 KIF26A CYGB PRKCH LGALSL DOCK6 ANO1 JAG1 SOX7 RAPGEF5 TNFAIP1 PLEKHG1 RASIP1 UACA SNED1 UTRN KDR S1PR5 NOP53 PLCL1 ENG GIMAP1 APLNR PLCB1 TAL1 HDAC5 LAYN KCNE3 PALMD ACTA2 EGFL7 MMRN2 ANGPT2 ARHGDIB MSRB3 PLXNA2 IPO11 VWF CRIP2 TNS1 CALCRL BTNL9 FRZB PCDH12 MCF2L ELMO1 FHOD1 ZFTA TMEM88 CCND1 FBLN2 NOTCH1 TNS2 SOCS2 FAM107A TNFRSF4 CDH13 COL4A2 RPL36 COL23A1 LURAP1L GJA4 RAMP2 VWA1 GNAI2 MTUS1 COL5A3 IVNS1ABP DYSF TIE1 MAP3K6 GALNT15 TMEM255B LRRC8C APOLD1 RNF38 LAMB2 JAM2 CHSY1 RCOR1 CILK1 CNRIP1 SEMA6B DKK3 ABCG2 KLF9 RPL22 PDZD2 OAZ2 CYYR1 PABIR1 PTPRE FAM241A CHSY3 SH2B3 F2R DUSP6 KCNAB1 PARD6G TMCC3 EXOC3 SEH1L SERTAD1 DLL1 DAAM2 NEDD9 HOXD8 FLT4 BHMT PDGFD PELO MEF2D ELK3 NFASC SIPA1L2 COL21A1 SERPINI1 FRY ST8SIA4 RGCC PIK3R3 ESAM FILIP1L MARCKSL1 ST6GALNAC3 PHACTR2 SH2D3C ADGRL2 MEF2C ARID4A FXYD6 ADGRF5 LPL NGFR C11orf96 CAVIN2 AIP PIK3C2B IGBP1 PGAP1 MSX1 FLI1 LYVE1 STARD13 YWHAH STXBP1 GJA1 OLFML2A SLC6A3 ITGA7 FBXL16 DARS1 TRAF3IP2 JAG2 SWAP70 FCN3 HES1 PRXL2A ETS1 VPS51 SARS1 NEURL1B FAM167B LAMA4 SEC14L1 ETS2 ZNF423 HPCAL1 HMCN1 SLCO2A1 SCARB1 LRRC32 TCF7L1 GJC1 RAPGEF1 DMAC2 CDK18 ABRAXAS1 PCDH17 P2RY8 FMNL3 SPRED2 LHFPL6 TIPE1 GRK5 CNST LRRC8A PNRC1 CSPG4 PER2 FOS RASL12 SCARF1 MFGE8 PLAC9 SCN4B ZEB1 CDC42EP3 RUNX1T1 NID1 ENPP2 PRXL2C HEY2 COL18A1 EML1 P2RY14 TBX2 HOXD3 ADARB1 METTL4 PPP1R16B MYH9 RARB HSPA12B RCBTB2 FILIP1 PPM1D PIEZO2 GALC PDCL KCNC4 ANGPTL2 KANK2 SH3BP5 STOM INSR C1orf54 CYSLTR1 ACKR3 CYP4X1 SLC44A2 CD34 SPARCL1 COL4A1 EHD4 FKBP7 JDP2 SOX18 GSN TSLIG3C SH3BGRL2 ECRG4 NRIP2 TOX2 TGFB1I1 NAP1L5 HIGD1B LZTS1 STARD8 NRGN CA4 PPP1R14A ZNF280D PCDH18 GUCY1B1 MPRIP ERG MYLIP RAPGEF4 DUSP1 IFITM2 HHEX PLN SEMA4C STIM2 A2M KIF5C SLC12A2 PLSCR4 NRARP VEGFA

Column: mmc2.xlsx-S1_6_Underexpressed_CCRCC-Unnamed_2
Genes (13): PYGB NCS1 HMGB3 HAGHL POP5 KATNIP CCNE1 CYRIB COPG2 IZUMO4 PYCR1 CCDC137 CFAP263

Column: mmc2.xlsx-S1_6_Underexpressed_CCRCC-Unnamed_5
Genes (12): CCNE1 PYGB CFAP263 HAGHL POP5 IZUMO4 CYRIB HMGB3 PYCR1 KATNIP NCS1 CCDC137

Column: mmc3.xls-extended_signature_full_list-Unnamed_8
Caption: overexpressed angiogenesis extended signature; top 20 in Table 1 and the full list in **Table S2**  Table S2. Common Overexpressed Angiogenesis Extended Signature, Related to Table 1Genes in common between the head and neck squamous cell carcinoma (HNSCC), breast cancer
Genes (451): KSR1 CSF2RB ID3 ITGA7 SPRY4 F13A1 HGF ARHGEF17 ACKR1 CERCAM HNMT PLEKHG1 HSD17B11 TSPAN4 ROBO4 RCSD1 COL18A1 ANGPTL2 IRAG1 ZEB2 ADA2 ELMO1 DLL4 DEPP1 NCOA7 CPXM2 PRKG1 GUCY1B1 NES EPAS1 PDK4 COL5A3 EDNRB UTRN RAPGEF4 TMEM47 ARHGAP31 KLF11 FGD5 PODXL KIT LMO2 TGFB1I1 ACVRL1 JAM2 DPYSL2 CD48 PDGFRB LRRC17 MFAP3 PLPP3 DCHS1 TSPAN18 GIMAP6 KANK3 CSGALNACT1 EPHA3 SGIP1 RHOJ P2RY14 ACVR1 APOLD1 TNS3 MPEG1 SNED1 ERG PPP1R16B SELP FYN RAMP3 A2M P2RY8 PLSCR4 FAM162B IL10RA APLNR NEGR1 LRRC8C TMEM273 ARAP3 STXBP1 CCDC3 COX7A1 NPDC1 PGM5 ZNF362 CALCRL HEPH DLL1 CAVIN1 ZFP36 GIMAP5 NEDD4 GIMAP7 JCAD CD81 PLCL1 VCAN S1PR1 SHE CLDN5 IGBP1 PROM1 RPS6KA2 SELL THSD7A ITGA5 KDR LAMB2 RAPGEF1 TECPR1 RGS5 ELK3 C1orf162 IL1R1 DCN ABI3BP MYL9 ADAMTS1 SH2B3 CD4 CD36 PLN KCNJ8 GIN1 FSTL1 HMCN1 SOCS5 RGS18 ITK OLFML2B EGFL7 PCDH17 PDE7B FOLR2 C1orf54 HEG1 NDRG2 ENPP2 MSRB3 MAML2 MYH9 IGFBP7 EDIL3 VIM GRK5 OLFML1 CDH5 MS4A6A ITGB5 DKK3 ARHGDIB CYYR1 SPARCL1 EDNRA SEMA6D IRF8 PLPP1 PEAK1 TGFBR2 DUSP6 SLCO2B1 EMCN CALHM2 SH2D3C GIMAP8 ARHGAP15 TIMP3 ENTPD1 PTGER3 PCOLCE CDK17 PLAT SPRY1 NRP1 LAMA4 TGFBR3 SUSD6 SPRED2 CLIC2 CYGB IRAG2 FOS SORBS1 MMRN1 GALNT15 ANKH CD163 DDX46 ECM2 FBLN2 SLCO2A1 BGN ESAM JDP2 CD248 ACTA2 CCN2 SYNPO2 FAM13C PTPRB SFRP2 ZEB1 RGCC TNS2 PCDH12 PEAR1 PIEZO2 CALD1 PDGFD PTPRG GIMAP4 SLIT3 TCF4 PCDH18 CNRIP1 SYT11 RECK MYCT1 GPR34 FXYD6 PLVAP ITIH5 FRY RASSF2 EMP1 CREBL2 SFRP4 SEMA3G PLXDC1 FAM107A STARD13 MMP2 IGF1 FILIP1L ADAMTS9 FILIP1 COL3A1 TACC1 CYBRD1 SNRK PRSS23 RNASE6 RUNX1T1 GZMK PREX1 COL21A1 TEK FLI1 CLEC14A PMP22 KCTD12 NR3C1 PALM2AKAP2 MYH11 KANK2 GPR183 JAM3 SWAP70 HYAL2 LDB2 CNN1 NID2 IPO11 DYSF GJA4 LHFPL6 TTC28 CCN1 LATS2 RNF144A BCL6B SERINC1 MGP KLHDC1 IRAK3 STAB1 PALMD GNG11 MFAP4 COL4A1 GLT8D2 MSX1 CD37 IER2 DMD KLF2 SEPTIN8 CCDC69 TM4SF18 DUSP1 ADCY4 MFGE8 PRR16 FMO2 BOC SH3BP5 ITGA9 CHSY3 GEM NNMT TJP1 CLEC3B SMAD7 PER2 ETS1 ACKR3 NUAK1 TIE1 GJC1 STAMBPL1 GARRE1 ZNF423 RBMS1 EBF1 DDR2 RFLNB ARID5B TNS1 ADGRL2 CYB5R3 TGFB1 PLCL2 FRZB FRMD6 LRRC32 AMOTL1 LPL GNG2 ESM1 ELN DLC1 RGL1 IL16 SPARC SMOC2 SYNE1 MEF2C EVI2A NOTCH3 MCAM PTPRE GIMAP1 FZD4 CXCL12 ARHGAP6 LAYN MAP4K3 ASPN TSPAN7 RCBTB2 RERE COL15A1 ZNF521 ZCCHC24 ADAMTS5 TMEM204 CPED1 EVI2B PLAC9 IGFBP4 ADGRA2 PTPRM GMFG TLN1 PJA2 SHANK3 CAV1 TLR4 SVEP1 EFNB2 RASGRP3 AOC3 VWF RCAN2 PDE5A WIPF1 SORBS3 UNC5B FZD1 MPRIP FERMT2 RNASE1 SPRY2 PPM1F BHMT2 HECW2 PLCB1 DAB2 OLFML3 PELO FBN1 CD93 NCF4 COL4A2 PLXND1 GSN ADGRF5 ICAM2 ENPEP BTNL9 COL14A1 IQGAP2 IFFO1 ARHGAP25 HSPA12B ITM2A CARD6 LOX FKBP7 FBLN5 COL6A3 PTGIS VCL MMRN2 CD200 THY1 NLRC3 MN1 ENG HSPG2 COL5A2 CDH13 F2R CAVIN2 PRRX1 NXF1 PRKCH ECSCR CD52 THEMIS2 NID1 ZNF532 FNDC1 CDKN2B PLXNA2 TAGLN FLT1 COX4I2 RNF38 FGL2 CLIC5 GGT5 RARRES2 SERPINI1 HTRA1 ADGRL4 HEYL PDLIM2 ANGPT2 SMTN

Column: mmc3.xls-core_signature-Unnamed_8
Genes (42): ZNF423 RHOJ ESAM TEK CDH5 ADCY4 PDGFD ECSCR PLVAP CALCRL MYCT1 CD93 S1PR1 TIE1 APLNR CLEC14A ADGRL4 EBF1 ADGRF5 GNG11 VWF LRRC32 ADGRA2 RGS5 COL15A1 CNRIP1 CLEC3B KDR SPARCL1 ENG EMCN JAM2 EDNRB MEF2C ACVRL1 LDB2 ITGA9 ROBO4 PTPRB A2M TM4SF18 GIMAP8
